Paper: PMC12679732
Source: Rummagene, which extracts columns of genes from supplementary tables. Genes are given as human symbols even where the study used another organism, and not in the table's order.

Column: 12967_2025_Article_7309.nxml-Table_1-Target_Gene
Genes (5): CPEB3, CXCL12, SIDT2, GAPDH, DDX39B
